Source: Rummagene, which extracts columns of genes from supplementary tables. Genes are given as human symbols even where the study used another organism, and not in the table's order.

Genes (12): SPEN MAP2K4 FLCN ATRX NCOR2 ERBB4 FLT4 EPHA7 BRCA2 RB1 GID4 TP53
Column: oyae082.nxml-Table_1-Genes

Paper: PMC11224980
